Paper: PMC8042688
Gene lists read by software from the paper's tables and supplementary files (Rummagene). Names were converted to human gene symbols, whatever the organism studied; row order is not kept.

Column: 41021_2021_183_MOESM1_ESM.docx-0-Gene
Caption: by exogenous formaldehyde exposure in both databases through the examination of the original papers (**Supplementary materials**)  Additional file 1
Genes (51): BCL2, PRF1, DNMT3B, CD40, ATM, IL2, CREB1, CAT, DNMT1, ODC1, EPO, IL17A, DNMT3A, GSTP1, CXCL8, IFNG, TP53, MDM2, HRAS, NQO1, CCL2, IL18, H2AX, B2M, MPO, PTGS2, IL4, IL3, ICAM1, TNFSF11, FAS, BAX, IL1B, TGFB1, GSTT1, TNF, PARP1, F2R, CASP3, VCAM1, EPOR, PDGFRA, CDKN1A, HMOX1, VEGFA, TLR4, PTEN, IL10, AKT1, IL6, CYP1A1
